Paper: PMC8956684
Gene lists read by software from the paper's tables and supplementary files (Rummagene). Names were converted to human gene symbols, whatever the organism studied; row order is not kept.

Column: 41598_2022_Article_8737.nxml--Gene_symbol
Caption: play a pivotal role in cancer progression. In this direction, one can cite USP4959, CDK**6**  Function of hsa-miR-140-3p and hsa-miR-30b targets involved in cancer pathophysiologyUSP49CDK6RAB21P2RY2TNKSARID2TYRO3EIF5A2
Genes (8): TNKS P2RY2 USP49 TYRO3 ARID2 CDK6 RAB21 EIF5A2
